Gene lists read by software from the paper's tables and supplementary files (Rummagene). Names were converted to human gene symbols, whatever the organism studied; row order is not kept.

Genes (15): AGR2, CALM3, DHRS2, H2AZ1, LAGE3, LYPD3, MGST1, MGST3, MPC2, NFYC, PPOX, SAMM50, SLC30A7, SRSF4, UQCR10
Column: 13046_2019_1221_MOESM5_ESM.docx-0-Protein_Symbol
Caption: empty vector and untreated and treated PYK2 knockdown SkBr3 cells (Fig. 4a and b). 3**5**  Data S2. Tables representing top 25 upregulated proteins and top 25 downregulated proteins in SkBr3 untreated control vs. untreated and treated PYK2 knockdown samples with Fc 2 ≥ − 2, and confidence of 70%. (DOCX 26 kb)

Genes (17): AGR2, ALG3, CALM3, CDS2, DHRS2, H2AZ1, LYPD3, MGST1, MPC2, PPOX, RCN3, SAMM50, SAR1A, SAR1B, SLC30A7, SRSF4, UQCR10
Column: 13046_2019_1221_MOESM5_ESM.docx-2-Protein_Symbol

Paper: PMC6532260
